Paper: PMC11843967
Gene lists read by software from the paper's tables and supplementary files (Rummagene). Names were converted to human gene symbols, whatever the organism studied; row order is not kept.

Column: 13578_2025_1366_MOESM1_ESM.xlsx-Table_S4-Unnamed_14
Genes (543): SELENON, ABLIM3, PDE11A, DNASE2, VPS37D, KCNJ12, VAV2, SPMAP1, CNNM2, PRDM16, PCDHGA4, PLPP2, PGPEP1L, PRUNE2, MEFV, GRM2, CRISP2, RCBTB1, TECR, TMEM278, DOT1L, PKP3, MOBP, PPP2R2B, ARPC3, WWTR1, HOXA3, NLRP7, FNBP1, PEG3, G3BP1, RBM20, CELSR1, AGRN, B3GALT5, PRKCZ, AXIN1, RNF223, PIWIL1, ARSB, PINX1, ZMAT3, VAC14, WARS1, LY6K, AHRR, SEMA6B, MRRF, PKP2, IFITM3, SOX7, ALDH3A2, PEMT, SLC25A33, LRG1, GFPT2, GTF2H2, BAIAP2, BHLHE23, ZNF638, PLXNA4, STX18, BRMS1L, SMC1A, KCNIP4, CLIC3, KRTCAP3, PRDM11, VWA5B2, MROH1, RGS12, CNKSR1, GFRA1, CASKIN1, GPR143, MRPL41, GDI1, ZC3HAV1, MICALL2, PCDHGA5, FLT4, GET4, ADGRE5, GFOD1, CPB2, RIMBP2, S100A14, CDK18, ADAM18, CHMP7, RGS14, BTG2, CAPN8, PCDHGA12, RPH3AL, ETV6, ZNF816-ZNF321P, TRAK1, FSTL4, COTL1, TRAPPC10, KLHDC7B, GRK6, MACROD1, CPT1B, SHANK3, PCDHGB3, HLA-B, TMPRSS6, DCANP1, PLXNB2, TBL1X, HSPA1A, ANKRD36, PELP1, ARHGAP6, RFPL2, KLF16, UBE2G1, SMIM7, RXRA, LRRC75A, SLC44A5, FCSK, RHOU, ZNF282, NHSL2, CPEB4, LHPP, SIL1, BICC1, EOLA1, PCDHGB2, ESPNL, AGA, ELMO1, HOXA5, NCALD, ZNF664-RFLNA, RIBC1, PCDHGA1, DCSTAMP, FRY, PCDHGA9, CLNK, ARB2A, ASIC2, KCNAB2, TAF1, EHBP1L1, PVRIG, S100A16, MPHOSPH6, TNS2, TTC7B, AS3MT, PCDHGA2, NLGN3, ENOSF1, PCDHGB5, MSMB, JPH3, DNAJC1, SPAG1, ZMIZ1, MOB2, SDCCAG8, FARP2, DCC, SPART, ARHGAP21, HNRNPUL1, HSPA1L, MTUS2, TNK2, FSTL3, ABCC8, PTH2R, UHRF1, CUEDC1, SRPK3, CD1D, PRKCE, LYRM4, TMEM87B, DENND2A, KLHL25, EFCAB13, SCARF1, SNRNP27, CHN2, ZNF664, CIC, CYBA, ARHGAP40, HPD, ZMYND15, PCDHGC3, TARS1, SPON2, CASP8, SLC2A13, ERI3, HDAC4, DBH, REST, NACC2, CMIP, PLEC, RSAD1, CTNNA2, RYR1, MKX, FANCA, PRKACA, HDAC8, SHROOM2, ELAPOR2, ZC3H13, HERC2, ZDHHC4, ANO8, ITPK1, H3C3, MDGA1, LEPROTL1, ELK3, DNAAF5, TREML4, HLA-DRB1, FAM156B, SLC44A2, CDC42EP4, THADA, NRXN2, NLRP2, SSBP3, MPPED1, PAOX, CDC42EP1, ZNF521, BCAS1, IL1RAPL2, HLA-G, ADGRB1, C14orf132, DNAH14, PRDM8, LAMA5, PROM1, LCAT, ASAP3, ZNF592, SSUH2, LITAF, TBC1D3H, HAUS7, IGF2, PHACTR4, STK32C, KIF26B, PLAT, ATP1B3, RASA4, PNCK, ZNF587, TNNI3, CCDC127, RAI1, SIPA1L3, UBXN11, HSD17B2, TM4SF1, ST14, SH3KBP1, RMND5A, IGF2R, TLR7, NKD2, FBRS, MLLT1, CYP4F11, PCDHGB4, SLC15A4, SLC2A1, SORBS2, RHCE, ESR1, LPCAT1, CHLSN, ADARB2, TTC24, FLNA, ATP6V0E1, PAK4, VIPR2, SLC6A8, SEC62, PCDHGA3, SPATC1L, TJP3, PTPN6, FAM156A, KCNMA1, NOMO1, SLC12A4, SH3RF3, PHAF1, GOLGA6L4, PNOC, LARP4B, GOLGA6L10, CLCN4, CCDC66, SBNO2, NNMT, MBOAT1, ZIM2, PCBD2, ABCA4, RFX2, EVPL, KANK3, COL5A3, NBPF20, DCAF6, INS-IGF2, CHD3, PSMF1, GYG2, KCNK15, FOXD4L6, ZAN, SH2D4B, CNTNAP2, PTPRM, FLI1, DDO, DIPK1B, HMGA1, WWC3, CDCP1, RAB11FIP3, PECR, GNB1, LMTK3, ABCC6, F8A1, ASPNAT, LRRC9, DTX1, EGFR, GALNT9, AIG1, MBNL2, GALNTL6, ZMYM4, PTPRN2, TRIML1, PDE6A, MATN2, SLC9A6, RB1, TOM1, ATP6AP1, BANP, FAM135B, RHOJ, SEL1L3, SLC9C1, PRDX4, NBPF10, CXorf49B, RPS6KA2, ZNF362, TMED5, NFIC, RIN3, SPTLC2, L1CAM, UBE2R2, AFF3, UNC13A, RIPPLY3, LMTK1, CNTRL, AHCTF1, SIK1, ITGB7, FBLN7, LAG3, F9, ZNF541, GCN1, CACNA2D4, SYTL1, MYOM2, PLXDC2, MTG1, ELF4, CMTM6, NPIPB13, GLI2, PNPLA7, FAM120A, PCDHGA11, PCDHGB1, USP42, RAP1GAP2, UTY, ADGRA1, PALM, METTL24, ZNF665, MED15, ZFPM1, SEC22A, ATP8B3, TMEM240, KDM2A, CARMIL2, L3MBTL1, IQSEC3, SHROOM4, RGPD1, IGSF9B, NCKAP5, B4GALNT4, MXI1, MPPED2, PCDHGA8, B3GNT3, GCNT2, PTGES3, SOX6, CD52, MECP2, MEST, TSC2, TSPAN5, KLF3, GLIS3, PDGFA, TP73, ZBTB17, SLITRK5, NOVA2, MRPL28, PCDHGA6, PPP1R13L, BOLA2, ARRB2, MVB12B, HLA-DRB5, SYNE1, TCEAL6, STK10, TPO, PRKN, AHNAK, MCF2, NAIP, ZBTB7A, NSMCE2, FAM171A1, COL6A1, ABCA5, ACY3, ADCY9, PRSS36, TMLHE, METRNL, LSAMP, ZFY, MAZ, TFE3, STK40, ECT2L, PARD6G, ELAVL3, ZNF568, WRNIP1, PARG, PPP2R1B, ZBTB18, PLIN5, PCDHGA10, UBR2, UBTF, DST, TMEM191C, SRCIN1, PCDHGA7, COL20A1, ERAS, A1BG, ZFP37, CAMK1D, UNC45B, SMURF1, MYO18A, MBP, ARAP1, RARRES1, BLNK, LUZP2, REDIC1, NSMF, RAB3C, RANBP17, PLXNB3, MLXIPL, LRP1, PDE6B, FAM110A, CPXM2, MMP9, MERTK, ETNK1, ZFYVE28, PRKCA, TTYH2, SCML4, FAM169A, NTHL1, GNAS, PSG4, ANKRD11, MMP17, PCDHGB6, MYBPC2, STARD10, RPA1, ANKRD65, ENG, MAML1, SEPTIN10, ACTN4, EZR, HFE, SEPTIN9, PLAC1, PCDHGB7

Column: 13578_2025_1366_MOESM1_ESM.xlsx-Table_S6-Supplementary_Table_6_DMR-related_genes_showing_differential_gene_expression_in_the_cervical_segment_of_the_spinal_cord; 13578_2025_1366_MOESM1_ESM.xlsx-Table_S6-Unnamed_1
Genes (219): SRCIN1, SYNE1, UBTF, SHROOM4, AFF3, CASKIN1, MPHOSPH6, MBNL2, WWTR1, SOX6, ARRB2, SH3RF3, CCDC127, MOBP, MVB12B, ZBTB17, MPPED1, PRUNE2, CNTNAP2, ASPNAT, BCAS1, KCNMA1, NAIP, SEL1L3, CMIP, MLLT1, RMND5A, DIPK1B, ZBTB7A, SLC44A2, GYG2, HDAC8, ANKRD11, ZNF362, G3BP1, DNAH14, SMURF1, ELMO1, PRDM11, ATP1B3, ACY3, CNNM2, CELSR1, MKX, LRP1, STK10, ZMAT3, NCKAP5, IGSF9B, FBRS, GFPT2, HLA-B, ACTN4, LITAF, ARHGAP21, STK40, GET4, ARSB, MCF2, DENND2A, TMED5, CDC42EP4, BAIAP2, C14orf132, NACC2, SH3KBP1, PLPP2, ADARB2, PLXNB3, FLT4, LPCAT1, ARAP1, A1BG, CDC42EP1, FLI1, MECP2, TMEM87B, RHOU, KCNJ12, MBP, COTL1, MTG1, PAK4, CHLSN, CDCP1, RAB11FIP3, NOMO1, PEMT, TMEM191C, PCDHGC3, RIN3, RAI1, RPH3AL, CD1D, WWC3, MDGA1, DNAAF5, MERTK, RPA1, SSBP3, NOVA2, HERC2, SHROOM2, MATN2, ARHGAP6, GDI1, PLXDC2, NLGN3, STK32C, TMEM240, SLITRK5, HPD, RB1, ADGRA1, ANKRD65, TTYH2, EFCAB13, REST, MYO18A, PCDHGA12, MBOAT1, IFITM3, RGS12, ZNF664, GLIS3, HDAC4, ITPK1, TECR, CUEDC1, TSPAN5, AHCTF1, DNASE2, TLR7, MPPED2, PTPN6, ETV6, PALM, PARG, TMEM278, COL20A1, SPTLC2, SLC44A5, PELP1, NNMT, TSC2, PPP1R13L, CMTM6, IGF2R, GFOD1, LHPP, CASP8, NBPF10, PLXNB2, PRKCZ, ELAVL3, SHANK3, NSMCE2, ADGRB1, SRPK3, CACNA2D4, SLC15A4, RIMBP2, METRNL, EHBP1L1, KANK3, MAZ, CDK18, CLCN4, FNBP1, HLA-DRB1, SLC2A13, ST14, ELK3, VAC14, FLNA, AHNAK, FAM171A1, TRAPPC10, EZR, ZNF521, MEFV, HOXA3, ARPC3, DCAF6, UNC13A, PPP2R1B, SIPA1L3, VWA5B2, AGRN, PCDHGA10, FARP2, PDE11A, ANKRD36, PRKCE, ELF4, ZMYND15, SPAG1, ESR1, GALNTL6, ZNF592, CNKSR1, DCSTAMP, HMGA1, RARRES1, PRDM8, CHN2, CPXM2, PDGFA, TNS2, CD52, MOB2, NRXN2, RPS6KA2, ZNF282, RANBP17, ATP6V0E1, CYBA, KLHDC7B, LMTK1

Column: 13578_2025_1366_MOESM1_ESM.xlsx-Table_S7-Supplementary_Table_7_DMR-related_genes_showing_differential_gene_expression_in_the_lumbar_segment_of_the_spinal_cord; 13578_2025_1366_MOESM1_ESM.xlsx-Table_S7-Unnamed_1
Genes (135): KCNMA1, ZNF521, PRKCE, HMGA1, CDC42EP1, RGS14, HLA-DRB1, SMURF1, ACTN4, ELF4, FARP2, MBP, FAM110A, TMEM278, PDGFA, HERC2, AGRN, SLC44A5, PRSS36, EFCAB13, GET4, CMTM6, TLR7, CYBA, PELP1, RARRES1, CUEDC1, MPHOSPH6, TTYH2, CDK18, TRAPPC10, ATP1B3, ZNF664, PRUNE2, RIMBP2, RANBP17, NLGN3, RIN3, PLXDC2, SSBP3, DCSTAMP, AHCTF1, SYNE1, ZC3H13, TSPAN5, ARRB2, NACC2, G3BP1, FBRS, ATP6V0E1, AFF3, CNNM2, VAC14, A1BG, SHROOM2, MBOAT1, SLITRK5, CNKSR1, FNBP1, SRPK3, LRP1, SLC44A2, GALNTL6, LPCAT1, PLPP2, GCNT2, TECR, ARHGAP21, CNTNAP2, PLXNB3, SMIM7, HLA-B, MTG1, SEL1L3, MOB2, MOBP, MECP2, MDGA1, TRAK1, DNAH14, SRCIN1, MBNL2, MVB12B, CLCN4, ANKRD65, DNASE2, FLT4, CACNA2D4, RPS6KA2, ZNF592, CHN2, ST14, C14orf132, NCKAP5, CD1D, STARD10, FAM171A1, SLC2A13, BCAS1, ANKRD11, PRDM8, ARHGAP6, TNS2, ASPNAT, COL6A1, MACROD1, ELAVL3, PTPN6, PRKCZ, ZMAT3, ARPC3, DCAF6, SPTLC2, ELMO1, MERTK, LMTK1, PCBD2, RPH3AL, KLHDC7B, SHANK3, MATN2, CDCP1, PALM, MYO18A, VIPR2, ELK3, RPA1, CASP8, SH3RF3, PPP2R1B, METRNL, SHROOM4, ETV6, GDI1, LHPP

Column: 13578_2025_1366_MOESM1_ESM.xlsx-Table_S8-Supplementary_Table_8_DMR-related_genes_showing_differential_gene_expression_in_the_thoracic_segment_of_the_spinal_cord; 13578_2025_1366_MOESM1_ESM.xlsx-Table_S8-Unnamed_1
Genes (8): CMTM6, RPS6KA2, WWTR1, TECR, A1BG, SMURF1, ELAVL3, NOMO1

Column: 13578_2025_1366_MOESM1_ESM.xlsx-Table_S9-Supplementary_Table_9_DMR-related_genes_showing_signficant_correlation_with_disease_duration_in_the_cervical_segment_of_the_spinal_cord; 13578_2025_1366_MOESM1_ESM.xlsx-Table_S9-Unnamed_1
Genes (30): C14orf132, CYBA, ATP6AP1, KLHL25, DENND2A, ERI3, PCDHGA7, PCDHGB7, FAM110A, STK10, HLA-DRB1, SLC25A33, TLR7, ARRB2, PLXDC2, CASP8, SH3KBP1, ZMYND15, FLI1, COTL1, WWC3, PCDHGA4, PTPN6, ST14, ARPC3, LITAF, CDCP1, ZBTB18, KCNMA1, VIPR2

Column: 13578_2025_1366_MOESM1_ESM.xlsx-Table_S11-Unnamed_14
Genes (586): GCN1, FAM135B, DCAF6, PNMA6E, NSMCE2, PTGES3, TAF1, NHSL2, DIPK1B, GRK6, NRXN2, MATN2, ABCC8, CD52, RB1, RIPPLY3, THADA, MPPED2, KDM2A, PCDHGA5, ABCA5, ERI3, PRKCZ, PCDHGB4, MLXIPL, RFX2, DCANP1, C14orf132, TARS1, PLPP2, EHBP1L1, RUNX2, COL6A1, HLA-B, RFPL2, PGPEP1L, SCML4, VIPR2, ANKRD11, CDK18, PCDHGA4, H3C3, TM4SF1, FANCA, DTX1, REST, ALDH3A2, AMZ1, ST14, PCDHGA6, ELMO1, B4GALNT4, PDE11A, DPYS, CPXM2, PNOC, SLC2A13, MEI4, USP42, PCDHGA9, CYBA, FAAP20, RCBTB1, TAF12, RIN3, TJP3, FNBP1, AHRR, CASP8, ACSF3, PLXNB3, ARHGAP21, SRCIN1, PDE1C, SEPTIN9, PECR, WRNIP1, WARS1, PLAC1, CIC, MXD1, SMC1A, SLC2A1, CCDC127, SLITRK5, AHNAK, ITGB7, UHRF1, PAK4, A1BG, HSD17B2, L3MBTL1, AS3MT, ZNF552, PPP2R1B, GOLGA6L10, ZBTB16, SH3KBP1, SLC19A1, CHLSN, TP73, SPON2, RPH3AL, FLRT1, UBE2R2, ZC3HAV1, VAV2, ADGRA1, GP1BB, PEG3, TCEAL6, EZR, IL1RAPL2, CNKSR1, ARB2A, LYRM4, DLGAP2, GNAS, ZAN, RGS14, MED15, FLNA, DST, MMP9, PSMF1, SEC62, PCDHGB7, KRTCAP3, TMEM191C, ATP6V0E1, GFPT2, SPATC1L, ZNF362, TOM1, MUC20, GLI2, ACY3, SH3RF3, MKX, GDI1, CHMP7, VWA5B2, MOBP, DDO, NLRP7, PALM, TTYH2, ZMYND15, BAIAP2, MACROD1, PCDHGB5, PELP1, SEL1L3, RHOJ, SEPTIN10, SYNE1, ASAP3, LRG1, ADARB2, DNAJB1, MEFV, CPT1B, CNNM2, HOXA3, STARD10, LAMA5, ZNF586, PCDHGA8, HLA-DRB1, FLT4, SPAG1, ARHGAP40, DNAH14, SHROOM4, MTG1, BRMS1L, EGFR, PCDHGB2, NPIPB13, PKP3, STK10, BCL2L14, IGSF9B, GET4, NPIPB9, OR4F16, FAM156B, CMIP, JPH3, LMTK3, SLC25A33, OR7C1, PCDHGC3, WWC3, ENG, ACTN4, MXI1, FCSK, MPPED1, MVB12B, GFOD1, CXorf49, SLC9A6, PDE6A, STK32C, PROM1, ZMIZ1, ITPK1, IGF2R, NNMT, ZNF846, PCDHGB3, GNB1, CHD3, LPCAT1, MERTK, LRRC9, DNASE2, SNRNP27, PCBD2, BICC1, NCALD, HDAC4, NOMO1, TBL1X, ZFP37, H3-7, RYR1, PRDM8, LOC105375112, SOX6, ZNF665, FAM120A, CPB2, ETNK1, CDKL4, MLLT1, SLC15A4, CPEB4, HDAC8, MRPL23, ANKRD65, ZNF816-ZNF321P, CATSPER3, PNCK, TMED5, GYG2, BANP, SHROOM2, DNAJC1, CCDC188, SHANK3, STX18, ELAPOR2, SCARF1, KCNAB2, PDGFA, RAB11FIP3, PRDM16, KLF3, PLXNB2, PARD6G, IDS, FAM171A1, ENOSF1, MDGA1, TSC2, PCDHGA12, FAM110A, PTH2R, ARRB2, LUZP2, METRNL, LHPP, ZNF282, UNC13A, INS-IGF2, MBOAT1, GOLGA6L4, DCC, ZC3H13, PCDHGA11, COL8A2, TNS2, CYP4F11, ARHGAP6, ELF4, PEMT, ASIC2, EFCAB13, ZNF664-RFLNA, SLC9C1, AIG1, CUEDC1, ADGRB1, MTUS2, KLHL25, CASKIN1, ZDHHC4, ADGRE5, ZBTB17, CMTM6, UTY, ITPRIPL2, FBRS, TNNI3, GFRA1, SLC44A5, PDE6B, ABCC6, B3GNT3, SIK1, DCSTAMP, AGA, MAML1, LSAMP, GRM2, RGPD1, HERC2, SPINK9, LOC105378947, SRPK3, ZFYVE28, SPDYE15, ELK3, CTNNA2, NTHL1, KCNK15, LRRC75A, NOVA2, SBNO2, EOLA1, DBH, GPR146, CENPVL3, PLXNA4, SSUH2, CNTNAP3, AXIN1, HOXA5, RIMBP2, MSMB, ZNF664, SEPTIN5, PCDHGA1, PLAT, ADIG, GCNT2, S100A14, LEPROTL1, ZNF565, SYTL1, NCKAP5, ATP1B3, LAG3, MMP17, GALNTL6, TMEM278, PPP2R2B, SORBS2, DNAAF5, CACNA2D4, RASA4, ANKRD36, CNTRL, TMLHE, SSBP3, DOT1L, CDC42EP1, DNAAF10, HMGA1, RAP1GAP2, RNF223, ZNF638, PCDHGA7, WNT5B, TSPAN5, KLHDC7B, S100A16, COL5A3, SEMA6B, NLRP2, BHLHE23, ZBTB18, SLC6A8, ZFY, CRISP2, RAB3C, ELAVL3, PRKACA, HSPA1L, MAZ, ERAS, SIPA1L3, NTRK2, MYBPC2, CELSR1, ABCA4, HAUS7, KLF16, MBNL2, SPTLC2, ASPNAT, SPMAP1, ARPC3, FSTL3, IGF2, TMPRSS6, CDCP1, SLC12A4, MEST, LRP1, RBM20, PVRIG, CLNK, TNK2, ESPNL, SMIM7, PRKCA, PHAF1, RAI1, PCDHGB1, ZFPM1, BTG2, RGS12, PTPN6, REDIC1, SDCCAG8, ZIM2, CDC42EP4, PRKN, F9, L1CAM, NFIC, RASGEF1B, TFE3, TLR7, PHACTR4, FGF13, SH2D4B, FLI1, PIWIL1, BLNK, TECR, CHN2, ZNF568, CARMIL2, TTC24, VAC14, UBTF, FARP2, NSMF, PAOX, BOP1, AFF3, SPART, MYO18A, NLGN3, PCDHGA3, ANO8, G3BP1, PRSS36, MRRF, PTPRM, PNPLA7, COTL1, GPR143, CLCN4, RANBP17, DENND2A, SLC44A2, PRDX4, KIF26B, KCNJ12, WWTR1, KCNMA1, TMEM87B, PSG4, MICALL2, RPS6KA2, TREML4, HSPA1A, STK40, MYOM2, RIBC1, ZNF521, ZBTB7A, TMEM240, MRPS6, FAM169A, PCDHGA10, SEC22A, LIMS4, SELENON, AHCTF1, LMTK1, TMEM271, TRAPPC10, CLIC3, RXRA, KCNIP4, FOXD4L6, BCAS1, RARRES1, TGFB1, PPP1R13L, HPD, RPA1, COL20A1, PLEC, MRPL41, ATP8B3, LCAT, F8A3, NACC2, LITAF, GLIS3, RSAD1, UBE2G1, PLIN5, ABLIM3, ZNF592, ZNF541, HOXA6, CCDC66, GALNT9, ADCY9, IFITM3, LARP4B, PRKCE, MRPL28, TRAK1, TRIML1, SOX7, KANK3, TRIM25, UNC45B, ARAP1, SMURF1, ZMYM4, B3GALT5, FRY, IQSEC3, FBLN7, NKD2, PCDHGA2, CNTNAP2, VPS37D, PTPRN2, SMIM20, FSTL4, PINX1, UBXN11, SIL1, ADAM18, ECT2L, PCDHGB6, MROH1, MPHOSPH6, EVPL, ATP6AP1, CAMK1D, MECP2, TIFAB, UBR2, MCF2, ZMAT3, TTC7B, TPO, HNRNPUL1, ARSB, AGRN, RHCE, SLC17A3, C4orf50, CD1D, GTF2H2, ESR1, LY6K, PRDM11, ZNF648, MBP, PLXDC2, PRUNE2, PKP2, GATD3

Column: 13578_2025_1366_MOESM1_ESM.xlsx-Table_S12-Supplementary_Table_12_DMR-related_genes_showing_differential_gene_expression_in_six_major_cell_types_of_the_frontal_cortex_of_ALS
Genes (246): ZBTB18, MLXIPL, MMP17, MKX, PHACTR4, CNNM2, FSTL4, EFCAB13, SOX6, RGS12, SSUH2, IGF2R, ANO8, TMED5, RB1, USP42, ETNK1, ELAVL3, PRKN, DNAJC1, GFRA1, B3GALT5, RUNX2, CHLSN, ZC3H13, MXD1, FAM120A, PLXNB2, UBE2G1, CDK18, FAM135B, PRUNE2, KCNIP4, PTGES3, MRRF, LSAMP, NSMCE2, DOT1L, ARSB, SIL1, SHROOM2, GDI1, LRRC75A, IGSF9B, SMURF1, MVB12B, MECP2, LITAF, VWA5B2, FAM171A1, PRDM16, FBRS, ACSF3, ZIM2, ARHGAP21, TSPAN5, UBR2, STK32C, GFOD1, ATP6AP1, PLXNA4, ATP1B3, GYG2, VAC14, SLC9A6, ZFYVE28, AMZ1, RANBP17, TGFB1, FAM169A, PRKCA, ASIC2, ZNF638, DTX1, LAMA5, PAOX, ZBTB16, MRPL41, NHSL2, NRXN2, ESR1, DPYS, ADGRA1, TNS2, THADA, RPS6KA2, ARPC3, RAB11FIP3, STK10, CASKIN1, PNPLA7, CNTRL, CPEB4, MXI1, SEC22A, ANKRD11, PDE1C, HERC2, KIF26B, RSAD1, REST, GFPT2, STK40, ZNF568, ZMIZ1, SPAG1, ZMYM4, PELP1, MCF2, LEPROTL1, PPP2R2B, TCEAL6, AHCTF1, CAMK1D, GCNT2, MRPL23, BTG2, CIC, GNAS, PINX1, SEMA6B, EZR, BANP, COL6A1, DNAJB1, LMTK1, HDAC4, ANKRD65, SLITRK5, FANCA, SLC6A8, LARP4B, MERTK, PPP2R1B, MED15, ZNF592, GLIS3, SYNE1, PECR, MATN2, SSBP3, RYR1, RAB3C, FAAP20, KLF3, SEL1L3, MAZ, PLAT, NACC2, TAF12, TSC2, DCC, PLEC, TECR, ADARB2, MTUS2, MPPED2, FRY, SH3RF3, ASPNAT, ZMAT3, GRM2, LRRC9, ZNF565, EHBP1L1, ELMO1, SLC15A4, BCL2L14, L3MBTL1, CNTNAP2, RIN3, ZFPM1, G3BP1, MYO18A, RHOJ, WWTR1, AGRN, RASGEF1B, TOM1, CNTNAP3, B4GALNT4, CTNNA2, CMIP, FBLN7, FNBP1, PAK4, MBNL2, HSPA1A, C4orf50, PCBD2, MICALL2, ITPK1, ZNF282, IFITM3, ANKRD36, SLC25A33, MBP, RIMBP2, COL5A3, ZFP37, L1CAM, SMC1A, TMEM240, RCBTB1, ARB2A, RPA1, PLXDC2, ZNF665, FARP2, KDM2A, GCN1, TRAK1, ASAP3, HMGA1, BCAS1, GTF2H2, C14orf132, TFE3, NLGN3, CPB2, ADCY9, TMEM87B, ZNF521, VAV2, ABCC8, LUZP2, TTYH2, BAIAP2, ZNF552, MRPS6, SEC62, GLI2, PTPRN2, NFIC, ALDH3A2, FLNA, PRKCE, PRDM11, TBL1X, ABCA5, ELK3, DNAAF5, IQSEC3, ERI3, PTH2R, CCDC66

Column: 13578_2025_1366_MOESM1_ESM.xlsx-Table_S13-Supplementary_Table_13_DMR-related_genes_showing_differential_gene_expression_in_six_major_cell_types_of_the_motor_cortex_of_ALS
Genes (204): RAP1GAP2, MRPL41, GALNTL6, FGF13, PRDM8, AHCTF1, MBP, ANKRD11, ITPK1, FAM171A1, VAV2, STK40, ZC3H13, KLHL25, PRKCA, PLXDC2, WWTR1, ACTN4, PRKN, AMZ1, ZFYVE28, MERTK, ABCA5, CAMK1D, DNAJC1, SRCIN1, FLNA, CCDC66, PDE1C, ATP6AP1, UBR2, ADCY9, B4GALNT4, PRDM16, ERI3, ZNF282, ZNF592, LMTK1, MVB12B, PTGES3, MTUS2, NLGN3, DCAF6, PPP2R2B, C4orf50, MXI1, BCAS1, ASPNAT, FAM120A, MPPED2, SSUH2, MEST, USP42, SLC15A4, NFIC, RSAD1, PRKCZ, ELMO1, RXRA, GTF2H2, ARB2A, MICALL2, MXD1, ZMIZ1, MECP2, RANBP17, TRAK1, SDCCAG8, CNNM2, FAM169A, AGRN, RASGEF1B, MATN2, ADGRA1, NRXN2, LSAMP, ARSB, CLCN4, KLF3, AFF3, BICC1, SPART, TRAPPC10, RIN3, CDCP1, COL5A3, RAB11FIP3, CNTNAP3, ELK3, CMIP, PLXNB2, ZNF568, CHD3, IGF2R, GYG2, PALM, BTG2, HERC2, DCC, SH3KBP1, PLXNA4, ZIM2, C14orf132, GALNT9, DNAAF5, MYO18A, PRKCE, ALDH3A2, PELP1, PLEC, MCF2, TTYH2, CDK18, DENND2A, ASIC2, RPA1, IFITM3, LITAF, GFOD1, STK10, ENG, EGFR, RPS6KA2, NCKAP5, RHOJ, IGSF9B, SMURF1, FSTL3, MDGA1, ZNF586, ADARB2, ZNF565, LRRC9, TECR, NNMT, COL6A1, RUNX2, SH3RF3, ZMYM4, GFPT2, LEPROTL1, TMEM87B, CTNNA2, B3GALT5, PCBD2, TMED5, ZBTB7A, SHANK3, MBNL2, WNT5B, SBNO2, ARHGAP6, HDAC4, HDAC8, ADGRB1, SPTLC2, MPPED1, SSBP3, NCALD, SOX6, VAC14, ARPC3, MLXIPL, PTPRN2, ZNF846, AXIN1, IQSEC3, SLC6A8, RIMBP2, AHRR, LARP4B, ZNF521, ATP6V0E1, TBL1X, ASAP3, TNK2, ZBTB18, NTRK2, FANCA, MED15, MROH1, ZFP37, KIF26B, NHSL2, SPATC1L, FAM135B, GLI2, LAMA5, CIC, BAIAP2, REST, G3BP1, ATP1B3, DNAJB1, ESR1, STX18, GDI1, TSC2, LPCAT1, RCBTB1, RAI1, STK32C, HSPA1A, CPEB4
